Paper: PMC6818353
Gene lists read by software from the paper's tables and supplementary files (Rummagene). Names were converted to human gene symbols, whatever the organism studied; row order is not kept.

Column: mmc5.docx-0-Gene_name
Caption: Supplementary Table S4
Genes (13): DCUN1D1, EPN3, OTUB2, RABGEF1, RIOK3, RNF115, STAM2, TOM1, UBAC1, UBASH3B, UCHL1, USP5, ZFAND6

Column: mmc5.docx-0-Gene_name_1
Caption: Supplementary Table S4
Genes (10): ATXN3, FGFR1, H2AC25, RAD18, RNF126, TOLLIP, TRAFD1, UCHL3, UIMC1, ZUP1

Column: mmc3.docx-0-Gene_name
Caption: Supplementary Table S2
Genes (9): C19orf53, EPN3, GAPDH, ORAI1, PARD3, RNF115, RNF126, UCHL3, ZFAND6

Column: mmc4.docx-0-Gene_name
Caption: Supplementary Table S3
Genes (50): ACTR3, B4GALT6, BRD2, C3orf52, CA12, CBX4, CD58, CLEC4E, CPVL, DCP2, ERLIN2, EWSR1, EYA3, EZR, FAHD1, FOXP3, GJB2, GNAL, GPR65, GPR82, IFNG, KDELR2, MTAP, MTMR7, NOP58, ODAM, OR2K2, PHIP, PIGP, PIP5K1B, PPP2R2A, PUM1, RBM14, RGS2, RIOK3, RPL36AL, SFI1, SH3BP5, SHOC2, SLC10A2, SLC36A4, TMEM17, TMEM38B, TMEM45A, TSPAN8, TUBD1, ZBTB35, ZDHHC17, ZNF155, ZNF566

Column: mmc4.docx-0-Gene_name_1
Caption: Supplementary Table S3
Genes (51): ABCA9, ACTR3B, AIM2, ALOX5AP, ARL2BP, CCER1, CCNJ, CD160, CETN2, CPM, DARS1, DDX49, DDX52, DEFB1, DKK2, DRC11, DRD3, EPB41L5, FICD, FYRD1, GATA1, GOLT1B, GTF2H2, KCNAB2, MTNAP1, NIPSNAP2, NMU, NOCT, NT5C1A, OLFM4, OR5L1, OTUD6B, PEX7, PHIP, PLEKHO1, PPP1R16B, RAP1A, SC5D, SESN3, SLC30A4, SRGAP1, SSR3, TAF6L, TM4SF18, TMEM33, TRAPPC2B, ZBTB25, ZNF177, ZNF225, ZNF25, ZNF85

Column: mmc2.docx-0-Gene_name
Caption: Supplementary Table S1
Genes (9): ARL14EP, AXL, CCDC124, IFITM3, ING2, PARD3, POU2AF2, RYBP, ZC3H15
